Paper: PMC10627786 (part 1 of 3)
Gene lists read by software from the paper's tables and supplementary files (Rummagene). Names were converted to human gene symbols, whatever the organism studied; row order is not kept.

Column: LSA-2023-02335_TableS1.xlsx-A_ESYT1_N-PreyGene
Genes (673): AAAS ABCD3 ABR ACACA ACACB ACBD3 ACSL3 ACTA1 ACTR1A ADAR ADCY9 AFDN AGPAT1 AHCYL1 AHNAK AHSA1 AKAP11 ALDH18A1 ALDH3A2 ANKLE2 ANXA2 AP2M1 AP3B1 AP3D1 AP3M1 APBB1 ARCN1 ARF1 ARF4 ARF5 ARFGAP1 ARHGAP1 ARL6IP5 ATAD3A ATG2B ATL1 ATP1A1 ATP2A2 ATP2B1 ATP5F1A ATP5F1B ATP5F1C ATP5MK ATP6AP1 ATP6AP2 ATP6V0A1 ATP6V1A ATP6V1F AUP1 BAG2 BCAP31 BNIP1 BUB3 C19orf25 C1QBP C2CD2L CAD CALM2 CAMLG CAMSAP1 CAND1 CANX CAPZA1 CAPZB CCDC47 CCT2 CCT3 CCT4 CCT5 CCT6A CCT7 CCT8 CD2AP CDCA3 CDIPT CDK1 CDK2 CDKAL1 CEPT1 CFL1 CHCHD2 CHMP2B CHMP7 CHP1 CISD2 CKAP4 CKAP5 CLCC1 CLINT1 CLMN CLN6 CLTC CNIH4 CNN3 COPA COPB1 COPG2 CORO1B CPSF3 CRK CRKL CSDE1 CSE1L CSTPP1 CTPS1 CTTN CYFIP2 DARS1 DCTN1 DCTN2 DDOST DDRGK1 DDX17 DDX20 DDX21 DDX24 DDX39A DDX39B DDX3X DDX47 DDX5 DDX50 DDX54 DDX6 DEGS1 DEPDC1B DERL2 DHRS7 DHX15 DHX30 DHX9 DNAJC1 DOLPP1 DPYSL2 DPYSL3 DPYSL5 DSG2 DSP DVL2 DVL3 DYNC1H1 DYNLL1 ECD EEF1A1 EEF1B2 EEF1G EEF2 EFTUD2 EHBP1 EI24 EIF2AK3 EIF2S3 EIF3A EIF3B EIF3CL EIF3D EIF3E EIF3F EIF3G EIF3H EIF3I EIF4A1 EIF4A3 EIF4B EIF4G1 EIF5 EIF5AL1 ELAVL1 ELOVL2 EMC1 EMC10 EMC2 EMC3 EMC4 EMC6 EMC7 EMC8 EMC9 EMD ENO1 EPB41 EPB41L2 EPB41L3 EPHA2 EPPK1 EPRS1 EPS15L1 ERLIN2 ESYT2 EXOC4 FAF2 FAM91A1 FARSA FASN FBL FKBP8 FLNA FLNB FNDC3A GAPVD1 GART GCN1 GIGYF2 GNL3 GOLGA5 GPAT3 GPAT4 GPHRA GRAMD1A GTPBP4 H1-2 H1-4 H2AC19 H2AC7 H2AZ2 H2BC3 H2BC5 H3C13 H3C7 H4C11 HACD3 HACL2 HAUS5 HCFC1 HDAC1 HDLBP HLA-A HLCS HM13 HMOX2 HNRNPA1 HNRNPA2B1 HNRNPC HNRNPD HNRNPF HNRNPH1 HNRNPK HNRNPL HNRNPM HNRNPU HSD17B10 HSD17B12 HSP90AA1 HSP90AB1 HSP90B1 HSPA1B HSPA5 HSPA6 HSPA8 HSPA9 HSPD1 HSPH1 IARS1 IFIT5 IGF2BP1 IGF2R IMMT INA INF2 IPO5 IQGAP1 IRS4 ITGB1 ITPR2 ITPR3 JPH1 JPT1 JPT2 JUP KALRN KCNB2 KDELR2 KHSRP KIF5B KPNA2 KPNB1 KRT1 KRT10 KRT18 KRT19 KRT2 KRT8 KRT9 KTN1 LARP1 LARS1 LBR LEMD3 LMAN1 LMF2 LMNB1 LNPK LRBA LRRC49 LRRC59 LSG1 LYPLA2 MACO1 MAGT1 MAP1B MAP2K2 MAP4 MAPRE1 MAPRE2 MARS1 MAT2A MBOAT7 MCCC1 MCCC2 MCM4 MCM5 MCM6 MCM7 MIA3 MLF2 MMGT1 MOSPD2 MRE11 MRTFB MTDH MTHFD1 MXRA7 MYBBP1A MYH9 MYL6 NACA NAMPT NAP1L1 NAP1L4 NAT10 NBAS NDC1 NDRG1 NDUFA9 NDUFS3 NONO NOP58 NPLOC4 NPM1 NSDHL NSFL1C NSUN2 NTPCR NUBP2 NUCLEOLIN NUDC NUP107 NUP133 NUP153 NUP155 NUP205 NUP214 NUP98 OSBPL11 OSBPL8 OSBPL9 PABPC3 PAICS PALD1 PARK7 PARP1 PC PCBP1 PCBP2 PCCA PCCB PDCD6IP PDCL PDE3B PDIA6 PDLIM1 PDLIM5 PDZD8 PGAM5 PGRMC2 PHB1 PHB2 PHGDH PKM PLK1 PLXNB2 POR PPA1 PPIA PPP1CA PPP2R1A PPP2R2A PPP2R5D PRAF2 PRDX1 PRDX2 PRDX6 PREB PRKDC PRPF8 PSMC1 PSMC2 PSMD1 PSMD2 PSMD3 PSMD4 PTPN1 PTPN2 QARS1 RAB3GAP1 RAB3GAP2 RABL3 RACK1 RAD50 RAI14 RAN RANBP1 RANBP2 RANBP3 RANGAP1 RARS1 RBBP7 RBM14 RCC2 REEP4 REEP5 RER1 RETREG1 RGPD6 RINT1 RPL10 RPL10A RPL11 RPL12 RPL13 RPL13A RPL14 RPL15 RPL17 RPL18 RPL18A RPL19 RPL21 RPL22 RPL23 RPL23A RPL24 RPL26 RPL27 RPL27A RPL28 RPL29 RPL3 RPL31 RPL32 RPL36 RPL38 RPL4 RPL5 RPL6 RPL7 RPL7A RPL8 RPL9 RPLP0 RPLP2 RPN1 RPN2 RPS11 RPS12 RPS14 RPS15A RPS16 RPS17 RPS18 RPS2 RPS20 RPS23 RPS24 RPS26 RPS27 RPS27L RPS28 RPS3 RPS3A RPS4X RPS5 RPS6 RPS7 RPS8 RPS9 RTN1 RTN3 RTN4 RUVBL1 RUVBL2 SAR1A SCAMP1 SCD5 SCFD1 SEC11A SEC16A SEC22B SEC23B SEC23IP SEC24A SEC24B SEC61A1 SEC63 SENP2 SEPTIN11 SEPTIN2 SERBP1 SERPINH1 SFPQ SFXN1 SLC12A2 SLC16A1 SLC1A5 SLC25A1 SLC25A10 SLC25A11 SLC25A13 SLC25A3 SLC25A5 SLC25A6 SLC33A1 SLC4A7 SLK SLMAP SMC1A SMC2 SMC3 SMC4 SMPD4 SNAP29 SNAP47 SND1 SNRNP200 SNRNP70 SNRPD2 SNRPF SNRPN SNX1 SNX19 SNX2 SOAT1 SPAG9 SPART SPCS1 SPCS2 SPCS3 SQSTM1 SRP68 SRP72 SRPRA SRPRB SSR3 SSRP1 ST7 STAT3 STBD1 STIM1 STIM2 STK38 STRAP STT3A STT3B STX18 STX5 SUN1 SURF4 SYAP1 SYNE2 SYNJ2BP TACC1 TACO1 TAGLN2 TARDBP TBC1D15 TBL2 TCP1 TECR TEX2 TEX264 THEM6 TIMM50 TIPRL TLN1 TM9SF3 TMEM109 TMEM131 TMEM165 TMEM209 TMEM263 TMEM33 TMEM38B TMPO TMT1A TMX1 TMX4 TOMM22 TOMM40 TOR1AIP1 TOR1AIP2 TP53 TPGS1 TPR TRAP1 TRIM13 TRIM25 TRIM9 TRIOBP TRIP13 TRPM7 TTC28 TUBA1C TUBB TUBB2B TUBB4A TUBB4B TUBB6 TUBG1 TUFM TXN TXNL1 UBB UBE2J1 UBIAD1 UBXN4 UBXN8 UFL1 UNC45A UQCRC2 USE1 USO1 USP14 USP15 USP33 USP9X VAMP3 VANGL1 VANGL2 VAPA VAPB VARS1 VCP VDAC1 VDAC2 VDAC3 VEZT VIM VMA12 VMA21 VMA22 VMP1 VRK2 WARS1 WDR11 WDR41 WDR45 WFS1 WIPI2 WWOX XIAP XPO1 YARS1 YBX1 YIPF5 YKT6 YWHAB YWHAE YWHAG YWHAQ YWHAZ ZC3HAV1 ZNF326 ZW10

Column: LSA-2023-02335_TableS1.xlsx-B_ESYT1_C-PreyGene
Genes (305): AAAS ABCD3 ABR ACACA ACTA1 ACTR1A AFDN AHCYL2 AHSA1 ALDH18A1 ALDH3A2 ANKLE2 ARF1 ARF4 ARFGAP1 ATG2B ATP1A1 ATP2A2 ATP5F1A ATP5F1B ATXN2L AUP1 BAG2 C1QBP CAPZA1 CAPZA2 CAPZB CCT2 CCT3 CCT4 CCT5 CCT6A CCT7 CCT8 CD2AP CDK1 CDKAL1 CEP170 CEPT1 CFL1 CKAP4 CKAP5 CLCC1 CLINT1 CLMN CNIH4 COPB1 COPG2 CORO1B CORO1C CPSF3 CRK CRKL CSDE1 CSTPP1 CTPS1 CTTN DBNL DCTN2 DDRGK1 DDX21 DDX3X DDX5 DDX50 DPYSL2 DPYSL5 DSP DVL2 DVL3 DYNC1H1 ECD EEF1A1 EEF1B2 EEF1G EEF2 EFTUD2 EHBP1 EIF3A EIF3B EIF3F EIF3G EIF4A1 EIF4B EIF4G1 EIF4G2 EIF5 ELP4 EMC1 EMC4 EMD ENO1 ESYT2 EXOC4 FAM91A1 FASN FLNA FLNB FNDC3A GAPVD1 GCN1 GEMIN5 GIGYF2 GPATCH1 H1-2 H2AC19 H2BC5 HNRNPF HNRNPH1 HNRNPM HNRNPU HSP90AA1 HSP90AB1 HSPA1B HSPA5 HSPA8 HSPA9 IFIT5 INF2 IRS4 JPH1 JPT1 JPT2 KEAP1 KIF5B KPNB1 KRT18 KRT8 LARP1 LBR LEMD3 LRRC59 LSG1 LSM2 LYPLA2 MACO1 MAP4 MAPRE2 MCCC1 MCCC2 MCM7 MIA3 MRE11 MRTFB MTDH MTHFD1 MYH9 MYL6 NAMPT NAP1L1 NDC1 NEK9 NONO NPM1 NUDC NUP107 NUP133 NUP153 NUP155 NUP214 NUP98 OSBPL8 OSBPL9 PAICS PALD1 PC PCBP1 PCBP2 PCCA PCCB PDCD5 PDLIM5 PDZD8 PGAM5 PGRMC2 PHB2 PKM PPP1CA PRDX1 PRKDC PRPF8 PRUNE1 PTPN1 PUF60 RAB3GAP2 RABL6 RACK1 RAI14 RAN RANBP1 RANBP2 RANGAP1 RGPD6 RINT1 RPL10 RPL11 RPL13 RPL15 RPL18A RPL19 RPL21 RPL23 RPL23A RPL24 RPL28 RPL3 RPL31 RPL36A RPL36AL RPL38 RPL4 RPL5 RPL8 RPLP1 RPS11 RPS12 RPS14 RPS15A RPS16 RPS2 RPS20 RPS23 RPS24 RPS27 RPS3 RPS4X RPS5 RPS6 RPS7 RPS8 RPS9 RTN1 RTN3 RTN4 RUVBL1 RUVBL2 SEC16A SEC23B SEC24B SERBP1 SIRT2 SLC16A1 SLC25A13 SLC25A3 SLC25A5 SLK SMPD4 SNAP29 SNAP47 SNRNP200 SNRPA SNX1 SOAT1 SPAG9 SPART SRP68 SRPRA SRPRB STIM1 STMN1 STRAP SURF4 SYAP1 SYNJ2BP TACC1 TAGLN2 TBC1D15 TCP1 TIMM50 TIPRL TLN1 TM9SF3 TMEM209 TMEM33 TMPO TOMM22 TPR TRAP1 TRIM9 TRIP6 TUBB TUBB2B TUBB4A TUBB4B TUBB6 TUFM TXNDC9 UBXN4 UFL1 USP15 VAPA VAPB VEZT VIM VMA21 VMA22 VMP1 WDR11 WIPI2 WWOX XIAP YWHAE YWHAZ ZBTB33 ZC3HAV1 ZW10

Column: LSA-2023-02335_TableS1.xlsx-C_ESYT2_N-PreyGene
Genes (1157): AAAS AAR2 AASS ABCB10 ABCB7 ABCD3 ABCE1 ABCF2 ACACA ACACB ACADSB ACBD3 ACBD5 ACOT1 ACOT9 ACSL3 ACTA1 ACTR1A ADAR ADCY9 ADD1 ADGRL2 ADNP AFDN AFG3L2 AGPAT1 AGPAT3 AHCTF1 AHNAK AHSA1 AIFM1 AIMP1 AKAP11 AKAP12 AKAP8L ALDH18A1 ALDH1B1 ALDH3A2 ALG1 ALG5 ALG8 ANKLE2 ANO8 ANXA2 AP2A1 AP2M1 AP3B1 AP3D1 AP3M1 AP3S1 APBB1 ARAF ARCN1 ARF1 ARF4 ARF5 ARF6 ARFGAP1 ARHGAP1 ARHGEF2 ARL1 ARL6IP5 ARPIN-AP3S2 ASCC3 ATAD1 ATAD3A ATAT1 ATG2B ATL1 ATP1A1 ATP2A2 ATP2B1 ATP5F1A ATP5F1B ATP5F1C ATP5MF-PTCD1 ATP5MG ATP5MK ATP6AP1 ATP6AP2 ATP6V0A1 ATP6V1A ATP6V1F ATP6V1H ATXN2L AUP1 AURKB BAG2 BAIAP2L1 BASP1 BCAP31 BCCIP BCLAF1 BCR BLTP1 BLVRA BRIX1 BRSK1 BSDC1 BSG BTF3 BUB3 C1QBP C2CD2L C2CD4C CACTIN CAD CALM2 CAMK2D CAMLG CAND1 CANX CAPZA1 CAPZA2 CAPZB CARMIL1 CCAR2 CCDC47 CCDC50 CCT2 CCT3 CCT4 CCT5 CCT6A CCT7 CCT8 CD2AP CD99 CDCA3 CDIPT CDK1 CDK2 CDK5 CDKAL1 CEBPZ CEPT1 CFAP46 CFL1 CHCHD2 CHCHD3 CHD4 CHMP2B CHMP4B CHMP7 CHORDC1 CHP1 CISD2 CKAP4 CKAP5 CLCC1 CLCN7 CLINT1 CLMN CLN6 CLNS1A CLTC CNIH4 CNN3 CNOT1 CNP COG1 COPA COPB1 COPB2 COPG1 COPG2 COQ8A CORO1B CORO1C COXFA4 CPD CPSF3 CRK CRKL CSE1L CSRP2 CTBP2 CTDNEP1 CTPS1 CTSB CTTN CUL4A DARS1 DARS2 DBT DCTN1 DCTN2 DDB1 DDOST DDRGK1 DDX1 DDX17 DDX18 DDX19A DDX20 DDX21 DDX24 DDX27 DDX39A DDX3X DDX47 DDX5 DDX50 DDX54 DEGS1 DENND4C DEPDC1B DERL2 DHCR24 DHCR7 DHFR DHRS7 DHRS7B DHX15 DHX29 DHX30 DHX33 DHX37 DHX9 DIABLO DIAPH1 DIMT1 DIS3 DLD DLG1 DNAJA1 DNAJA2 DNAJA3 DNAJB11 DNAJC1 DNAJC10 DNAJC11 DNAJC16 DNAJC7 DNM1L DNM2 DOCK11 DOLPP1 DPM1 DPYSL2 DPYSL5 DSC2 DSG2 DSP DST DVL2 DVL3 DYNC1H1 DYNC1LI1 EARS2 EBP ECD ECH1 ECPAS EEF1A1 EEF1A2 EEF1B2 EEF1E1 EEF1G EEF2 EEPD1 EFNB1 EFR3A EFR3B EFTUD2 EGFR EHBP1 EHD4 EI24 EIF2AK3 EIF2B1 EIF2D EIF2S2 EIF2S3 EIF3A EIF3B EIF3C EIF3D EIF3F EIF3G EIF3I EIF3L EIF3M EIF4A1 EIF4A3 EIF4B EIF4G1 EIF5 ELAVL1 ELOVL2 EMC1 EMC10 EMC2 EMC3 EMC4 EMC6 EMC7 EMC8 EMC9 EMD ENO1 EPB41 EPB41L2 EPB41L3 EPB41L5 EPHA2 EPPK1 EPRS1 EPS15 EPS15L1 ERBIN ERLIN2 ESYT1 ETF1 EXOC4 EZR FADS2 FAF2 FAM120A FANCI FAR1 FARP1 FARSA FASN FASTKD5 FBL FERMT2 FGR FKBP8 FLNA FLNB FLOT1 FLOT2 FNDC3A FOXK2 FRS2 FTSJ3 FXR2 GAB1 GALK1 GAPDH GAPVD1 GART GATD3 GBF1 GCN1 GGCX GIGYF2 GLUD1 GMPS GNAS GNL2 GNL3 GOSR1 GPAT3 GPAT4 GPHRA GPRIN1 GRAMD1A GRAMD1B GRWD1 GTF2I GTF3C5 GTPBP4 H1-2 H2AC19 H2AC8 H2AX H2AZ2 H2BC5 H3C7 H4C11 HACD3 HACL2 HAX1 HCFC1 HDAC1 HDLBP HEATR1 HEATR6 HELZ HIGD1A HIP1R HLA-A HLA-C HM13 HMOX2 HNRNPA0 HNRNPA1 HNRNPA2B1 HNRNPAB HNRNPC HNRNPD HNRNPF HNRNPH1 HNRNPK HNRNPL HNRNPM HNRNPU HSD17B10 HSD17B11 HSD17B12 HSDL1 HSP90AA1 HSP90AB1 HSP90B1 HSPA1B HSPA4 HSPA4L HSPA5 HSPA6 HSPA8 HSPA9 HSPB1 HSPD1 HSPH1 HUWE1 HYOU1 IARS1 ICMT IDH3B IFIT5 IGF2BP1 IGF2BP2 IGF2BP3 IGF2R ILF2 ILF3 IMMT INA INF2 INTS7 IPO11 IPO4 IPO5 IPO9 IQGAP1 IQGAP2 IQGAP3 IRAK1 IRS4 ITCH ITGB1 ITPR2 ITPR3 JPH1 JPH3 JPT1 JPT2 JUP KARS1 KCNB2 KDM1A KHSRP KIF11 KIF22 KIF2A KIF5B KIFBP KLC1 KPNA1 KPNA2 KPNA6 KPNB1 KRI1 KRT1 KRT10 KRT14 KRT18 KRT19 KRT2 KRT6A KRT8 KRT9 KTN1 LARP1 LARS1 LAS1L LBR LCLAT1 LDHB LEMD3 LIMA1 LLGL1 LMAN1 LMF2 LMNA LMNB1 LMNB2 LNPEP LNPK LONP1 LPCAT2 LRBA LRP2 LRPPRC LRRC40 LRRC41 LRRC49 LRRC59 LSG1 LSM12 LSM14A LSR LTAP1 LTN1 LUC7L2 LUC7L3 LYPLA2 MACF1 MACO1 MAGED2 MAGT1 MAP1B MAP2K1 MAP2K2 MAP2K3 MAP3K21 MAP4 MAP4K4 MAPRE2 MARCKS MARK1 MARK2 MARK3 MARS1 MAT2A MATR3 MBOAT7 MCAM MCCC1 MCCC2 MCM3 MCM4 MCM5 MCM6 MCM7 MDN1 MEPCE MIA3 MKI67 MLEC MLF2 MLH1 MMGT1 MMS19 MOSPD2 MPRIP MRE11 MRI1 MRPS11 MRTFB MRTO4 MSH2 MSH3 MSH5 MSH6 MTARC1 MTDH MTHFD1 MTHFD1L MTPAP MTREX MTX2 MXRA7 MYBBP1A MYH9 MYL6 MYO1B MYO1C MYO1D NAA10 NACA NAMPT NAP1L1 NAT10 NBAS NBN NCAPD2 NCAPD3 NCAPH NCKAP1 NCLN NDC1 NDRG1 NDUFA10 NDUFA13 NDUFA5 NDUFA6 NDUFA9 NDUFS1 NDUFS3 NDUFV1 NEFL NEMP1 NIBAN2 NIPSNAP1 NIPSNAP2 NKRF NME2 NOC2L NOC3L NOL9 NOLC1 NOM1 NONO NOP2 NOP56 NOP58 NOTCH2 NOTCH4 NPEPPS NPLOC4 NPM1 NSA2 NSDHL NSF NSFL1C NSUN2 NT5DC2 NTPCR NUBP2 NUCLEOLIN NUDC NUDT11 NUDT4 NUMA1 NUMB NUP107 NUP133 NUP153 NUP155 NUP160 NUP188 NUP205 NUP214 NUP50 NUP62 NUP85 NUP88 NUP93 NUP98 NUS1 NXF1 OCLN OPA1 OSBPL8 OTULINL OXA1L PABPC1 PABPC4 PAICS PAK4 PALD1 PANK4 PARK7 PARP1 PATL1 PC PCBP1 PCBP2 PCCA PCCB PCNA PDAP1 PDCD11 PDCD2L PDCD6 PDCD6IP PDHX PDIA6 PDLIM1 PDS5B PDXDC1 PDZD8 PEG10 PELO PFKL PFKP PFN1 PGAM5 PGRMC1 PGRMC2 PHACTR4 PHB1 PHB2 PHF6 PHGDH PI4KA PIGK PIGS PIGU PIK3R1 PKM PKMYT1 PKN2 PKP2 PKP4 PLK1 PLPP6 PNO1 POLR2A POLR2B POLRMT POM121 POM121C POR PPA1 PPFIBP1 PPIA PPM1F PPP1CC PPP2R1A PPP2R2A PRAF2 PRDX1 PRDX2 PRDX6 PREB PRKACB PRKAG1 PRKCH PRKCI PRKDC PRMT5 PRPF31 PRPF6 PRPF8 PRPS1 PRPSAP2 PRUNE1 PSMA4 PSMA7 PSMB5 PSMC1 PSMC2 PSMC3 PSMC4 PSMC5 PSMC6 PSMD1 PSMD12 PSMD13 PSMD14 PSMD2 PSMD3 PSMD4 PTBP1 PTDSS1 PTPN1 PTPN13 PTPN2 PUM1 PURA PURB PUS1 PYGB QARS1 QTRT2 RAB14 RAB18 RAB1A RAB1B RAB21 RAB38 RAB3B RAB3GAP1 RAB3GAP2 RAB5C RAB6A RAB7A RABL3 RACK1 RAD50 RAE1 RAI14 RAN RANBP1 RANBP2 RANBP3 RANGAP1 RAPGEF6 RARS1 RB1 RBBP4 RBBP7 RBBP9 RBFOX2 RBM14 RBM15 RBM39 RCC2 RDX REEP2 REEP4 REEP5 REEP6 RER1 RETREG1 RFC5 RFT1 RFTN1 RHBDD2 RHEB RHOT2 RIOK2 RO60 ROR2 RPL10 RPL10A RPL11 RPL12 RPL13 RPL13A RPL14 RPL15 RPL17 RPL18 RPL18A RPL19 RPL21 RPL22 RPL23 RPL23A RPL24 RPL26 RPL27 RPL27A RPL28 RPL29 RPL3 RPL31 RPL32 RPL34 RPL35A RPL36 RPL36A RPL36AL RPL37A RPL38 RPL4 RPL5 RPL6 RPL7 RPL7A RPL8 RPL9 RPLP0 RPLP1 RPLP2 RPN1 RPN2 RPS11 RPS12 RPS13 RPS14 RPS15 RPS15A RPS16 RPS17 RPS2 RPS20 RPS23 RPS24 RPS26 RPS27 RPS27L RPS28 RPS29 RPS3 RPS3A RPS4X RPS6 RPS7 RPS8 RPS9 RPSA RRBP1 RRP12 RSL1D1 RTCB RTN3 RTN4 RTRAF RUSF1 RUVBL1 RUVBL2 SAR1B SCD SCD5 SCFD1 SCRIB SEC11A SEC16A SEC22B SEC23IP SEC24B SEC61A1 SEC63 SENP1 SENP2 SENP3 SEPTIN2 SEPTIN7 SERBP1 SERPINH1 SF3A2 SF3B1 SF3B3 SFPQ SFXN1 SFXN2 SH3GL1 SHTN1 SKIC2 SKIC3 SKIC8 SLC12A2 SLC16A1 SLC1A3 SLC1A5 SLC25A1 SLC25A10 SLC25A11 SLC25A12 SLC25A13 SLC25A3 SLC25A4 SLC25A5 SLC25A6 SLC2A1 SLC30A9 SLC33A1 SLC38A10 SLC39A10 SLC39A7 SLC4A7 SLC6A15 SLC7A5 SLC9A1 SLK SLMAP SMARCA5 SMARCAD1 SMC1A SMC2 SMC3 SMC4 SMCR8 SMN2 SMPD2 SMPD4 SNAP23 SNAP29 SNAP47 SND1 SNRNP200 SNRPD1 SNRPD3 SNRPN SNX1 SNX2 SOAT1 SPART SPCS2 SPCS3 SPNS1 SPTAN1 SPTBN1 SQSTM1 SRBD1 SRP14 SRP68 SRPK1 SRPRA SRPRB SRSF1 SRSF7 SSR1 SSR3 SSR4 STAT3 STAU1 STBD1 STIM1 STIM2 STRAP STT3A STT3B STX18 STX5 SUCO SUGT1 SULT1A1 SUN1 SUN2 SUPT16H SURF4 SYAP1 SYNE2 SYT3 TACC1 TAGLN2 TAPT1 TARDBP TBC1D8 TBCE TBK1 TBL2 TCOF1 TCP1 TECR TELO2 TEX2 TEX264 THEM6 TIMM23 TIMM50 TIPRL TKT TLN1 TM9SF3 TMCO1 TMEM109 TMEM131 TMEM165 TMEM209 TMEM263 TMEM33 TMEM38B TMEM9 TMPO TMX1 TNPO1 TNPO3 TNRC6A TOMM22 TOMM40 TOP2A TOR1AIP1 TOR1AIP2 TP53 TPGS1 TPR TRAP1 TRIM13 TRIOBP TRIP13 TRMT10C TRPM7 TTC13 TTK TUBA1A TUBA1B TUBA1C TUBB TUBB2B TUBB3 TUBB4A TUBB4B TUBB6 TUBG1 TUBGCP2 TUFM TXN TXNDC9 TXNL1 TYW1 UBA2 UBAP2L UBB UBE2J1 UBE2N UBE3C UBR4 UBXN1 UBXN4 UBXN8 UFL1 UGT8 UNC13B UNC13C UNC45A UPF1 UQCRC2 UQCRFS1 UQCRQ USE1 USP14 USP6NL USP7 USP9X UTP18 UTRN VAMP3 VANGL1 VANGL2 VAPA VAPB VARS1 VCP VDAC1 VDAC2 VDAC3 VEZT VIM VMA12 VMA21 VMA22 VMP1 VPS13A VPS4B VPS51 VPS52 VRK1 VRK2 WARS1 WDR11 WDR41 WDR44 WDR6 WDR77 WIPI2 WWOX WWP2 XIAP XPO1 XPO5 XPOT XPR1 XRCC5 XRCC6 XRN2 YARS1 YARS2 YBEY YBX1 YBX3 YIF1B YIPF5 YKT6 YTHDF1 YWHAB YWHAE YWHAG YWHAH YWHAQ YWHAZ YY1 ZBTB33 ZC3HAV1 ZDHHC5 ZMPSTE24 ZNF146 ZNF326 ZNF622 ZW10

Column: LSA-2023-02335_TableS1.xlsx-D_PDZD8_N-PreyGene
Genes (838): AAAS AAR2 ABCB10 ABCD3 ABCF1 ABCF2 ABI1 ACACA ACACB ACIN1 ACSL3 ACTA1 ACTR1A ADAR ADCY9 ADNP ADRM1 AFDN AHCY AHNAK AHSA1 AKAP11 AKAP12 AKAP8 AKAP8L AKT2 ALDH18A1 ALDH3A2 ANKHD1-EIF4EBP3 ANKLE2 ANKRD17 ANKRD28 ANKS1A ANKS3 ANXA2 AP3D1 AP3S1 APC ARCN1 ARF1 ARF4 ARF5 ARFGAP1 ARL1 ASF1B ATAD3A ATG2B ATP1A1 ATP2A2 ATP5F1A ATP5F1B ATP5F1C ATP6AP1 ATP6AP2 ATP6V1A ATP6V1H ATXN2L AURKB BAG2 BAG4 BAG5 BAG6 BCAP31 BCLAF1 BCR BRAP BRIX1 BRPF1 BUB1B BUB3 C1QBP CACYBP CAD CAMK2D CAMLG CAND1 CANX CAPZA1 CAPZA2 CAPZB CBS CCDC47 CCT2 CCT3 CCT4 CCT5 CCT6A CCT7 CCT8 CD2AP CDK1 CDK2 CDKAL1 CEP170 CEP55 CEP72 CFL1 CHD4 CHMP4B CHORDC1 CHTOP CIAPIN1 CIP2A CISD2 CKAP4 CKAP5 CLCC1 CLINT1 CLK3 CLPX CLTC CNN2 CNN3 CNOT1 COASY COPA COPB1 COPG1 COPG2 CORO1B COX17 CPB1 CPSF3 CRK CRKL CSDE1 CSE1L CSK CSRP2 CSTB CSTPP1 CTPS1 CTTN CYFIP1 CYFIP2 DARS1 DBT DCAF7 DCTN1 DCTN2 DDOST DDRGK1 DDX17 DDX20 DDX21 DDX24 DDX39A DDX3X DDX5 DDX50 DDX54 DHX15 DHX9 DIABLO DIAPH1 DLAT DLD DNAJA1 DNAJA2 DNAJA3 DNAJB11 DNAJC1 DNAJC7 DPM1 DPYSL2 DSG2 DSP DSTN DUT DVL2 DVL3 DYNC1H1 DYNC1LI1 DYNLL1 EBNA1BP2 ECD ECH1 EEF1A1 EEF1B2 EEF1G EEF2 EFTUD2 EHBP1 EIF2S3 EIF3A EIF3B EIF3C EIF3D EIF3E EIF3F EIF3G EIF3I EIF3M EIF4A1 EIF4A3 EIF4B EIF4E2 EIF4G1 EIF5 EIF5A EIF6 ELAVL1 EMC1 EMC2 EMC3 EMC4 EMC7 EMD ENO1 ENTR1 EPB41L3 EPPK1 EPRS1 EPS15 EPS15L1 ERC1 ERH ERLIN1 ERLIN2 ESRRA ESYT1 EXOC4 FADS2 FAM120A FARSA FARSB FASN FASTKD5 FBL FHL2 FHL3 FKBP8 FLNA FLNB G3BP1 GAPVD1 GART GCLM GCN1 GEMIN4 GEMIN5 GEMIN6 GFM2 GIGYF2 GMPS GNAS GNL3 GOLGA3 GPAT3 GPATCH2 GPRASP2 GPX1 GRWD1 GTF3C1 GTPBP4 GYS1 H1-10 H1-2 H2AC19 H2AC8 H2AZ2 H2BC3 H2BC5 H3-3A H3C13 H4C11 HACL2 HAUS1 HAUS5 HAUS6 HAX1 HBS1L HDAC6 HDLBP HLA-A HLA-B HLA-C HLCS HM13 HMOX2 HNRNPA1 HNRNPA2B1 HNRNPA3 HNRNPAB HNRNPC HNRNPD HNRNPF HNRNPH1 HNRNPH2 HNRNPK HNRNPL HNRNPM HNRNPR HNRNPU HOXB6 HPRT1 HSD17B10 HSD17B12 HSP90AA1 HSP90AB1 HSP90B1 HSPA1B HSPA1L HSPA4 HSPA5 HSPA6 HSPA8 HSPA9 HSPD1 HSPH1 HUWE1 HYOU1 IARS1 IARS2 IDH3B IFIT5 IGF2BP1 IGF2BP2 IGF2BP3 ILF2 ILF3 INA INF2 IPO5 IRAK1 IRS4 ISOC2 ITPR1 ITPR2 ITPR3 JCAD JPH1 JPT2 JUP KARS1 KEAP1 KHDRBS1 KHSRP KIF11 KIF14 KIF1A KIF5B KLC1 KPNA1 KPNA2 KPNB1 KRI1 KRT1 KRT10 KRT18 KRT19 KRT2 KRT8 KRT9 KTN1 LANCL2 LARP1 LARS1 LBR LEMD3 LENG8 LMAN1 LMNA LMNB1 LNPK LRBA LRRC40 LRRC49 LRRC59 LSG1 LUC7L2 LUC7L3 LZTS2 MACO1 MAGED1 MAGED2 MAGT1 MAP1B MAP2K2 MAP4 MAPRE2 MARS1 MAT2A MATR3 MCCC1 MCCC2 MCM3 MCM4 MCM5 MCM6 MCM7 MIA3 MIB1 MLF2 MOSPD2 MRE11 MRPS34 MRTFB MRTO4 MSH2 MTDH MTHFD1 MTPN MTREX MYBBP1A MYH9 MYL6 NACA NAMPT NAP1L1 NBN NCAPH NCKAP1 NCLN NDC1 NDUFA10 NDUFA5 NDUFS3 NEFL NEK7 NIPSNAP1 NIPSNAP2 NOC2L NOL6 NONO NOP2 NOP56 NOP58 NPLOC4 NPM1 NSFL1C NSUN2 NT5DC2 NUBPL NUCLEOLIN NUDC NUFIP2 NUMA1 NUP107 NUP133 NUP155 NUP205 NUP214 NUP93 OSBPL8 P4HB PABPC1 PABPC4 PAICS PALD1 PARK7 PARP1 PC PCBP1 PCBP2 PCCA PCCB PCM1 PCNA PCNT PDCD6IP PDIA3 PDIA4 PDIA6 PDLIM5 PEF1 PEG10 PELO PFAS PFKL PFN2 PGAM5 PGRMC1 PGRMC2 PHB1 PHB2 PHF8 PHGDH PKM PKP2 PLK1 PLOD1 PLPBP POLR2E POLR2H POR PPA1 PPIA PPP1CC PPP2R1A PPP2R2A PPP6C PPP6R1 PPP6R2 PPP6R3 PRDX1 PRDX2 PRDX6 PREB PRKDC PRMT1 PRPF19 PRPF40A PRPF8 PRRC2B PRRC2C PSMA1 PSMA2 PSMA7 PSMB4 PSMB5 PSMB6 PSMB7 PSMC1 PSMC2 PSMC3 PSMC4 PSMC5 PSMC6 PSMD1 PSMD11 PSMD12 PSMD13 PSMD14 PSMD2 PSMD3 PSMD4 PSMD6 PSMD7 PTBP1 PTGES3 PTPN1 PTPN11 QARS1 RAB1B RAB21 RAB3B RAB3GAP1 RAB3GAP2 RABL3 RACK1 RAD50 RAI14 RAN RANBP2 RANGAP1 RARS1 RBBP4 RBBP7 RBM14 RBM14-RBM4 RBM39 RBMX RCC2 RCN1 RCN2 REEP5 RETREG1 RFC3 RGPD1 RNPS1 RPAP3 RPL10 RPL10A RPL11 RPL12 RPL13 RPL13A RPL14 RPL15 RPL17 RPL18 RPL18A RPL19 RPL21 RPL22 RPL23 RPL23A RPL24 RPL26 RPL27 RPL27A RPL28 RPL29 RPL3 RPL30 RPL31 RPL32 RPL34 RPL35A RPL36 RPL38 RPL4 RPL5 RPL6 RPL7 RPL7A RPL8 RPL9 RPLP0 RPLP1 RPLP2 RPN1 RPN2 RPS11 RPS12 RPS14 RPS15 RPS15A RPS16 RPS2 RPS20 RPS23 RPS24 RPS26 RPS27 RPS28 RPS29 RPS3 RPS3A RPS4X RPS6 RPS7 RPS8 RPS9 RPSA RRBP1 RRP1B RSL1D1 RTCB RTF2 RTN4 RUVBL1 RUVBL2 SAP18 SARS2 SCFD1 SEC16A SEC22B SEC61A1 SEC61A2 SENP3 SEPTIN2 SEPTIN7 SERBP1 SERPINH1 SETD2 SF3B1 SF3B3 SFPQ SH3GL1 SHTN1 SKP1 SLC16A1 SLC1A5 SLC25A1 SLC25A13 SLC25A3 SLC25A5 SLC25A6 SLC33A1 SLK SMC1A SMC2 SMC3 SMC4 SMN2 SMPD4 SNAP29 SNAP47 SNRNP200 SNRNP70 SNRPD1 SNX1 SNX9 SOAT1 SON SPAG5 SPAG9 SPART SPEN SQSTM1 SRBD1 SRP68 SRPK1 SRPRA SRPRB SRRM1 SRRM2 SRSF1 SRSF2 SRSF3 SRSF6 SRSF7 SSR4 SSX2IP STAM2 STAT3 STAU1 STBD1 STIM1 STIP1 STRAP STT3B STUB1 SUN1 SUPT5H SURF4 SYAP1 SYNCRIP TACC1 TAGLN2 TARDBP TBC1D15 TCOF1 TCP1 TECR TEX264 THRAP3 TIMM23 TIMM50 TIPRL TK1 TKT TLN1 TMEM209 TMPO TMX1 TNIK TNKS TNRC6A TNRC6B TOMM22 TOP2B TOR1AIP1 TOR1AIP2 TP53 TPGS1 TPM3 TPR TRAF7 TRAFD1 TRAP1 TRIM13 TRIM28 TRIP13 TRIP6 TRMT10C TRPM7 TTC1 TTC28 TUBA1A TUBA1B TUBB TUBB2A TUBB2B TUBB4A TUBB4B TUBB6 TUBG1 TUFM TXN TXNL1 UBA1 UBAP2L UBB UBE2I UBE2J1 UBQLN4 UBR4 UBR5 UBXN4 UCHL1 UGGT1 UPRT UQCRC1 UQCRC2 USP15 USP36 USP5 USP7 USP9X VAMP3 VANGL1 VANGL2 VAPA VAPB VARS1 VCP VCPIP1 VDAC1 VDAC2 VDAC3 VEZT VIM VMA12 VMA21 VMA22 VRK2 WARS1 WASF2 WASHC2A WDCP WDR41 WEE1 WIPI2 WNK1 WWOX XAB2 XIAP XPOT XRCC5 XRCC6 XRN1 XRN2 YARS1 YBX1 YBX3 YKT6 YLPM1 YTHDF1 YTHDF2 YWHAB YWHAE YWHAH YWHAQ YWHAZ ZBTB33 ZC3HAV1 ZC3HC1 ZFHX4 ZFR ZFYVE27 ZNF326 ZNF598 ZSWIM8 ZW10 ZYX

Column: LSA-2023-02335_TableS1.xlsx-E_PDZD8_C-PreyGene
Genes (762): AAR2 ABCD3 ABCF2 ABR ACACA ACACB ACBD3 ACOT1 ACSL3 ACTA1 ACTR1A ADNP ADRM1 AFDN AHNAK AHSA1 AIMP2 AKAP11 AKAP12 AKAP8L ALDH18A1 ALDH3A2 ANKHD1-EIF4EBP3 ANKLE2 ANKRD17 ANKRD28 ANKRD52 ANKS1A ANXA2 AP1B1 AP2M1 AP3B1 AP3D1 AP3M1 AP3S1 ARAF ARCN1 ARF1 ARF4 ARF5 ARF6 ARFGAP1 ARHGEF2 ARL1 ASCC3 ATAD3A ATG2B ATP1A1 ATP2A2 ATP5F1A ATP5F1B ATP5F1C ATP6AP2 ATP6V1A ATP6V1H ATXN2L AUP1 BAG2 BAG5 BCAP31 BCCIP BCLAF1 BLVRA BRIX1 C19orf25 C1QBP CAD CALM2 CAMK2D CAMLG CAMSAP1 CAND1 CANX CAPZA1 CAPZB CCDC47 CCT2 CCT3 CCT4 CCT5 CCT6A CCT7 CCT8 CD2AP CDK1 CDK2 CDKAL1 CEP170 CFL1 CHD4 CHMP4B CIP2A CISD2 CKAP4 CKAP5 CLCC1 CLINT1 CLMN CLTC CNIH4 CNN2 CNN3 CNOT1 COPA COPB1 COPG2 CORO1B COX17 CPSF3 CRK CRKL CSDE1 CSE1L CSRP2 CSTF2T CSTPP1 CTPS1 CTTN CYFIP2 DARS1 DBNL DBT DCTN1 DCTN2 DDRGK1 DDX17 DDX20 DDX21 DDX39A DDX3X DDX47 DDX5 DDX54 DHX15 DHX30 DHX9 DIABLO DIAPH1 DNAJA1 DNAJA2 DNAJA4 DNAJB11 DNAJC1 DNAJC11 DNM1L DPM1 DPYSL2 DPYSL3 DPYSL5 DRG1 DSP DUT DVL1 DVL2 DVL3 DYNC1H1 DYNLL1 DYNLL2 ECD ECH1 EEF1A1 EEF1B2 EEF1D EEF1G EEF2 EFTUD2 EHBP1 EIF2AK3 EIF2S1 EIF2S3 EIF3A EIF3B EIF3C EIF3CL EIF3D EIF3E EIF3F EIF3G EIF3H EIF3I EIF3L EIF3M EIF4A1 EIF4A3 EIF4B EIF4E2 EIF4G1 EIF4G2 EIF4G3 EIF5 ELAVL1 ELP1 ELP4 ELP5 ELP6 EMC1 EMC2 EMC3 EMC4 EMD ENO1 EPB41 EPB41L2 EPB41L3 EPPK1 EPRS1 EPS15 EPS15L1 ERC1 ERLIN2 ESYT1 ESYT2 EXOC4 FAF2 FAM120A FARSA FASN FBL FHL3 FKBP8 FLNA FLNB FNDC3A G3BP1 GAPVD1 GART GCN1 GEMIN5 GIGYF2 GNAS GNL3 GOLGA3 GOLGA5 GPATCH1 GRAMD1A GRWD1 GTF3C5 GTPBP4 H1-2 H2AC19 H2AX H2AZ2 H2BC5 H3C13 H3C7 H4C11 HACD3 HAUS1 HAUS3 HAUS5 HAUS6 HAUS8 HAX1 HCFC1 HDAC1 HDAC2 HDAC6 HDLBP HECTD1 HLA-A HNRNPA1 HNRNPA2B1 HNRNPA3 HNRNPAB HNRNPC HNRNPF HNRNPH1 HNRNPH2 HNRNPK HNRNPL HNRNPM HNRNPU HSD17B12 HSP90AA1 HSP90AB1 HSP90B1 HSPA1B HSPA2 HSPA4 HSPA4L HSPA5 HSPA6 HSPA8 HSPA9 HSPH1 HUWE1 HYOU1 IARS1 IARS2 IDH3B IFIT5 IGF2BP1 IGF2BP3 ILF2 ILF3 IMMT INA INF2 IPO11 IPO5 IRAK1 IRS4 ITPA JPH1 JPT1 JPT2 KARS1 KDELR1 KDELR2 KDM3A KEAP1 KHSRP KIF11 KIF5B KLC1 KLC2 KPNA2 KPNB1 KRI1 KRT1 KRT10 KRT18 KRT19 KRT2 KRT8 KRT9 KTN1 LARP1 LARS1 LBR LEMD3 LMAN1 LMNA LMNB1 LPP LRBA LRRC49 LRRC59 LSG1 LUC7L3 LUZP1 LYPLA2 MACO1 MAGT1 MAP1B MAP2K1 MAP2K2 MAP2K3 MAP3K7 MAP4 MAP7D3 MAPRE2 MARS1 MAT2A MATR3 MB21D2 MCCC1 MCCC2 MCM3 MCM4 MCM5 MCM6 MCM7 MIA2 MIA3 MMGT1 MRE11 MRTFB MSH6 MTDH MTHFD1 MTREX MXRA7 MYBBP1A MYH9 MYL6 NAA10 NACA NAMPT NAP1L1 NAT10 NBAS NCAPG NCAPH NCK1 NCKAP1 NDC1 NDUFA10 NDUFA5 NEFH NFXL1 NME1 NME1-NME2 NONO NPEPPS NPM1 NSDHL NSUN2 NTPCR NUBP2 NUCLEOLIN NUDC NUMA1 NUP107 NUP133 NUP153 NUP155 NUP188 NUP205 NUP214 NUP93 NUP98 OSBPL11 OSBPL8 OSBPL9 P4HB PABPC1 PABPC4 PAICS PARK7 PARP1 PC PCBP1 PCBP2 PCCA PCCB PCM1 PCNA PDAP1 PDCD5 PDCD6IP PDE3B PDIA3 PDIA4 PDIA6 PDLIM5 PELO PEX14 PGAM5 PGRMC2 PHB1 PHB2 PHGDH PIH1D1 PKM PKMYT1 PLEC PLK1 POLR2B PPA1 PPM1F PPP1CA PPP1CC PPP1R2 PPP2R1A PPP2R2A PPP6C PPP6R1 PPP6R2 PPP6R3 PRDX1 PRDX2 PREB PRKDC PRMT1 PRMT5 PRPF19 PRPF6 PRPF8 PRRC2C PSMA7 PSMC1 PSMC2 PSMC3 PSMC4 PSMC5 PSMD1 PSMD12 PSMD13 PSMD2 PSMD3 PSMD4 PTBP1 PTPN1 PTPN2 PXN QARS1 RAB13 RAB18 RAB1B RAB21 RAB3GAP1 RAB3GAP2 RACK1 RAD50 RAF1 RAI14 RAN RANBP1 RANBP2 RANBP3 RANGAP1 RAPGEF6 RARS1 RBBP7 RBM14 RCC2 RCN2 RGPD6 RGPD8 RHOT2 RINT1 RPAP3 RPL10 RPL10A RPL11 RPL12 RPL13 RPL13A RPL14 RPL15 RPL17 RPL18 RPL18A RPL19 RPL21 RPL22 RPL23 RPL23A RPL24 RPL26 RPL27 RPL27A RPL28 RPL29 RPL3 RPL30 RPL31 RPL34 RPL35A RPL36 RPL38 RPL4 RPL5 RPL6 RPL7 RPL7A RPL8 RPL9 RPLP0 RPLP2 RPN1 RPN2 RPS11 RPS12 RPS13 RPS14 RPS15 RPS15A RPS16 RPS18 RPS2 RPS20 RPS23 RPS24 RPS26 RPS27 RPS27L RPS28 RPS3 RPS3A RPS4X RPS6 RPS7 RPS8 RPS9 RSL1D1 RTN3 RTN4 RUVBL1 RUVBL2 SCFD1 SEC16A SEC22B SEC23B SEC61A1 SEPTIN2 SEPTIN7 SEPTIN9 SERBP1 SERPINH1 SF3B1 SF3B5 SFPQ SFXN1 SH3GL1 SH3GL2 SKA3 SKIC8 SLC16A1 SLC1A5 SLC25A1 SLC25A10 SLC25A11 SLC25A13 SLC25A3 SLC25A5 SLC25A6 SLC2A1 SLK SLMAP SMC1A SMC2 SMC3 SMC4 SMN2 SMPD4 SNAP29 SNAP47 SND1 SNRNP200 SNRNP40 SNRNP70 SNRPA1 SNRPD2 SNRPD3 SNRPF SNRPN SNX1 SNX2 SNX9 SOAT1 SPAG5 SPAG9 SPART SPNS1 SPTLC1 SQSTM1 SRP54 SRP68 SRPK1 SRPRA SRPRB SRRM1 SSR4 ST7 STAT1 STAT3 STAU1 STBD1 STIM1 STIM2 STK38 STRAP STT3A STUB1 STX18 STX5 SUGT1 SULT1A1 SUN1 SUPT16H SURF4 SYAP1 SYNE2 TAB2 TACC1 TAGLN2 TARDBP TBC1D15 TCOF1 TCP1 TECR TEX2 TIMM23 TIMM50 TIPRL TJP1 TJP2 TLN1 TMCC3 TMEM131 TMEM165 TMEM201 TMEM209 TMEM33 TMPO TNPO3 TNRC6B TOMM22 TOR1AIP1 TOR1AIP2 TP53 TP53BP2 TPGS1 TPR TRAP1 TRIM28 TRIP13 TRMT10C TRPM7 TTC28 TTK TUBA1A TUBA1B TUBA1C TUBB TUBB2B TUBB4A TUBB4B TUBB6 TUBG1 TUFM TXN TXNDC9 UBAP2L UBB UBE2I UBXN4 UFL1 UNC45A UQCRC2 USO1 USP15 USP9X VANGL1 VAPA VAPB VARS1 VCPIP1 VDAC2 VDAC3 VEZT VIM VMA22 VMP1 VRK2 WARS1 WDR18 WDR41 WIPI2 WWOX XIAP XPO1 XPOT XRN1 YARS1 YBX1 YBX3 YKT6 YWHAB YWHAE YWHAQ YWHAZ ZBTB33 ZC3HAV1 ZDBF2 ZFYVE27 ZMYM4 ZNF326 ZW10 ZYX
